Source: Rummagene, which extracts columns of genes from supplementary tables. Genes are given as human symbols even where the study used another organism, and not in the table's order.

Genes (1016): ABAT, ABCA1, ABCC8, ABHD17C, ABT1, ACACB, ACADVL, ACE2, ACLY, ACOT13, ACSL1, ACSL3, ACTB, ACVR2A, ADCY6, ADGRG5, ADGRL1, ADHFE1, ADIPOQ, ADIPOR1, ADM, ADNP, ADORA1, ADRA2C, ADRB2, AEN, AGAP2, AGO2, AGT, AGTR2, AHR, AHSG, AIF1, ALDH1A1, ALDH1A2, ALDOB, ALKAL2, ANAPC15, ANGPT1, ANGPT4, ANK3, ANKRD1, ANXA2, AP1G1, AP2A2, AP5S1, APBB1IP, APLNR, APOB, APOBEC1, APOC3, APOH, APPL1, APPL2, AQP2, ARG1, ARHGAP21, ARHGAP28, ARHGAP33, ARID1A, ARL2, ARNT, ARNT2, ARRB1, ARRDC3, ARVCF, ASB12, ASIC1, ATF2, ATF4, ATM, ATP13A2, ATP1A3, ATP5F1A, ATP5IF1, ATP6AP1, ATP6V0A1, ATP6V0A2, ATP6V0E2, ATP6V1B1, AURKC, B4GALNT2, B4GALT4, B9D1, BAG2, BAG3, BAG6, BAIAP2L1, BAK1, BCAS3, BICD2, BICDL2, BID, BIRC7, BMP2, BMP4, BMP5, BMPR1B, BPIFA1, BRCA1, BRSK1, BTG2, BTRC, C10orf90, C2CD3, C4B, CA2, CACNA1D, CACNB2, CACNB3, CACNG8, CADPS2, CALHM1, CALM2, CALM3, CAPRIN2, CASC3, CASP2, CASP9, CATSPER4, CAV1, CAV2, CBARP, CBFB, CCL2, CCR7, CCT8, CCT8L2, CD274, CD300A, CD300LB, CD300LF, CD34, CD4, CD46, CDC26, CDC37, CDC73, CDON, CDT1, CEACAM20, CEP131, CEP57, CERS2, CGB2, CGREF1, CHAMP1, CHMP6, CHRD, CHRM2, CHRNA1, CHRNB4, CHST11, CIMAP1A, CLASP1, CLASP2, CLDN18, CLDN19, CLTC, CLUH, CNGA3, CNN2, CNOT10, CNOT3, CNTN2, COL1A2, COMT, CORO1A, CORO1C, COX11, CPLANE2, CPLX1, CPNE2, CPSF4L, CPT1A, CR1, CRB2, CRHR1, CRIP2, CRK, CRKL, CRTAM, CRY2, CSF1R, CSH1, CSNK1A1L, CSNK1E, CST11, CT45A2, CT45A7, CTCFL, CTHRC1, CTNNA2, CTNNB1, CTSS, CTTN, CUL5, CX3CR1, CXCL1, CXCL10, CXCL8, CYBA, CYP1B1, CYP7A1, CYRIB, DAB2, DAB2IP, DAG1, DAP, DBF4, DCLRE1B, DCN, DCP2, DCT, DCTN1, DDAH2, DDB1, DDHD2, DDX39B, DDX3X, DGKQ, DHCR7, DIAPH2, DKK1, DKK3, DMRT3, DNAJA3, DNAJB4, DNAJC27, DNM2, DNMT1, DNMT3A, DOC2B, DRAXIN, DRD1, DRD2, DRG1, DSC3, DTX3L, DUSP29, DUSP9, DVL2, DVL3, DYDC2, DYNC1H1, DYNC2H1, E4F1, ECD, ECT2, EDA2R, EDF1, EDN1, EDNRB, EEF1A2, EEF1B2, EFHC1, EFNA2, EFNA3, EFNB2, EFNB3, EGF, EGFLAM, EGFR, EHMT1, EIF2AK2, EIF2B5, EIF4G1, ELF1, ELOVL6, EMD, ENPP3, ENY2, EP300, EPB41L5, EPHA1, EPHA2, EPHA5, EPHA7, EPHB3, EPHX1, EPHX2, EPO, EPS8, ERO1A, ESR1, ESRRB, ESYT1, ETV5, EVI2B, EVL, EXOC4, EXOSC2, EZH2, EZR, F2, F2R, FAM162A, FANCA, FANCB, FASLG, FBH1, FBXL16, FBXL5, FBXO45, FCER1G, FCGR2A, FCGR2B, FCN3, FEN1, FER, FEZF2, FFAR3, FFAR4, FGB, FGD2, FGF1, FGF18, FGF23, FGG, FGR, FHL1, FIP1L1, FOS, FOXC2, FOXM1, FOXN4, FOXP3, FPR3, FURIN, FUZ, FXYD7, FZD2, FZD5, GAL3ST4, GALNT8, GALT, GAPDH, GAS6, GATA1, GATA3, GDNF, GEN1, GGA2, GHRHR, GHRL, GIPR, GLG1, GLIPR2, GLMN, GNAI3, GNB1, GNG3, GOSR2, GPAT3, GPATCH2, GPC3, GPR17, GPX4, GRHL2, GRIK5, GRIN1, GRIN2A, GRIN3A, GRM1, GRN, GSK3A, GSK3B, GSN, GSPT1, GSTM2, GSTP1, GTF2H5, GTF2IRD2, GUCY2D, H1-7, H4C12, H4C14, H4C6, HADH, HAVCR2, HBG2, HDAC2, HDAC3, HDAC4, HEATR1, HEBP1, HELZ2, HEXIM2, HEYL, HIPK2, HLA-DQB1, HLA-G, HMGB1, HMGCR, HNRNPA2B1, HOXB5, HOXC9, HOXD13, HPRT1, HRAS, HSBP1L1, HSF1, HSPA8, HSPBP1, HSPD1, HTR2B, HTT, ID2, ID4, IFI16, IFNA4, IFNA8, IFNG, IFT43, IFT54, IFT57, IGBP1, IGFBP3, IGSF22, IHH, IL10, IL16, IL17F, IL1B, IL24, IL26, IL31RA, IL33, IL4, IL6, ILK, IMMP2L, IMPA2, ING2, INPP5D, INPP5F, INPP5J, INSR, INTS1, IRAK4, IRF1, ISL1, ITGA3, ITGA6, ITGB1, ITGB1BP1, ITGB2, ITGB3, ITGB4, ITPR2, ITSN2, JADE2, JAK2, JAM3, JTB, KASH5, KAT2A, KAT6A, KCNA5, KCNC2, KCNE5, KCNH4, KCNIP2, KCNJ10, KCNJ5, KCNN1, KDF1, KDM1A, KDM6A, KDM6B, KIF5B, KLF4, KLHDC8B, KLHL15, KLHL6, KLRK1, KMO, KRT6C, KRTAP10-11, KRTAP20-1, LAMA5, LAMB2, LDLR, LEMD2, LEP, LEPR, LGALS8, LGALS9, LGMN, LHX1, LHX5, LMOD1, LONP2, LPA, LRFN5, LRGUK, LRP5, LRRC24, LRRC8E, LRRK2, LYN, LYPLA2, LZTS1, MALT1, MAN2B2, MAP2K4, MAP2K5, MAP3K7, MAP4K4, MAPK14, MAPK3, MARK1, MARK4, MATN3, MAX, MCAT, MCL1, MDH2, MECP2, MECR, MED1, MEF2C, MEF2D, MEGF8, MEIS1, MEOX2, METTL2B, MGAT4D, MID2, MIDN, MIF, MKKS, MLH3, MLLT11, MLXIPL, MMP14, MMP26, MNDA, MORC1, MPC2, MPL, MPZ, MRPL49, MRPS6, MSL2, MSN, MSX1, MT1F, MT1H, MT3, MTA2, MTHFD2L, MTLN, MTMR8, MTR, MTRF1L, MUC16, MYBPC1, MYH6, NAA80, NAP1L1, NBR1, NDUFAF2, NDUFC1, NDUFS8, NEDD4L, NEDD9, NGF, NHERF1, NHP2, NID1, NID2, NIN, NKX2-1, NKX6-2, NLGN1, NLGN2, NLK, NLRC3, NLRP1, NLRP10, NLRP7, NMD3, NME1, NMUR2, NOP53, NOTCH1, NOX3, NPPA, NPR2, NPTN, NPY5R, NR0B1, NR2F6, NR4A2, NR4A3, NR5A1, NSF, NT5C1A, NT5E, NTNG1, NTRK1, NTRK2, NTRK3, NUAK1, NUP37, NUP43, NUPR1, NVL, NYAP2, ODF2L, OIP5, OMA1, OR10G8, OR4D5, OR4L1, OR56A4, OR5T1, OR6T1, OXT, P2RX4, P2RY10, P2RY4, P2RY6, PABPC1, PAFAH1B1, PAK1, PAK3, PARK7, PARP1, PASK, PAX2, PC, PCDHA12, PCDHB6, PCLO, PDAP1, PDCD10, PDCD11, PDGFB, PDGFRA, PDGFRB, PDHA1, PDK1, PDK3, PDK4, PDPK1, PELI1, PF4, PFKFB2, PFN2, PGF, PGK2, PGLYRP3, PHACTR3, PHAX, PHB2, PHLPP1, PI4KA, PIAS1, PIGL, PIGW, PIK3CA, PIK3CD, PIK3R1, PIK3R2, PINK1, PIP4K2A, PIP5K1B, PIWIL2, PIWIL4, PKD1, PKD2, PKIA, PLA1A, PLAGL1, PLCB2, PLCG1, PLK1, PLK3, PLOD1, PLPP2, PLVAP, PLXND1, PODXL, POLA1, POLR2J, POM121, POPDC1, PPARG, PPIB, PPP1CB, PPP1R9A, PPP2R1A, PPP2R3C, PPP3CA, PPP3R1, PPP4R2, PPT1, PRDM1, PRDM14, PRDX2, PRELID1, PRICKLE1, PRKAA1, PRKCA, PRKCB, PRKCD, PRKG1, PRMT2, PROX1, PRRC1, PSEN1, PSMA2, PSMA7, PSMB4, PSMB5, PSMC5, PSMD10, PSMD12, PSMD7, PSMG2, PTAFR, PTCH1, PTGER4, PTGR3, PTGS1, PTK2, PTN, PTPRC, PTPRS, PTX3, PYCR1, QRSL1, RAB10, RAB11A, RAB11FIP2, RAB11FIP5, RAB23, RAB29, RAB3A, RAB3B, RAB8B, RAC3, RACGAP1, RAF1, RANBP1, RANBP3L, RAP1A, RAP1GDS1, RARB, RASSF1, RB1, RBBP4, RBFOX1, RBMX, RBP4, RBPMS, RBPMS2, REG1A, RELA, RELN, REPS2, RGS2, RGS4, RHNO1, RHO, RHOA, RHOBTB2, RHOD, RIMS3, RIN1, RIPOR2, RNF135, ROMO1, ROR2, RORA, RPL10, RPL13A, RPL28, RPL30, RPL37A, RPL5, RPS2, RPS25, RPS27L, RPS6KB1, RPSA, RRM2B, RRS1, RTN4R, RTN4RL1, RXRA, S100A9, S1PR1, SAPCD2, SAR1B, SCAMP5, SCARB1, SCARB2, SCG2, SCN5A, SDK1, SEH1L, SELENON, SEMA6A, SENP6, SERPINE1, SERPINF2, SERPINH1, SESN2, SETD5, SETD6, SETMAR, SF3B3, SFN, SFRP4, SGF29, SH3D19, SHFL, SHH, SHLD3, SIAH3, SIRT2, SIVA1, SIX4, SKI, SLC13A4, SLC16A13, SLC24A2, SLC24A4, SLC25A27, SLC25A42, SLC26A6, SLC2A1, SLC30A1, SLC30A3, SLC35D1, SLC38A9, SLC39A13, SLC4A1, SLC4A5, SLC52A3, SLC5A1, SLC6A3, SLC6A5, SLC9A3, SLFN14, SLIT2, SLIT3, SLITRK1, SMAD1, SMAD3, SMAD4, SMAD5, SMARCA4, SMARCB1, SMARCC1, SMARCD2, SMO, SMPD3, SMURF1, SNAP29, SNCA, SNRPE, SNX6, SOS1, SOX4, SOX7, SOX9, SP3, SPACA3, SPACA6, SPC25, SPHK1, SPIN1, SPINK5, SPN, SPPL3, SPRED2, SPTBN1, SRC, SRD5A1, SREBF1, SRGAP2C, SSBP1, ST6GALNAC6, STAT6, STK11, STMN1, STRA6, STRC, STRN, STX4, SULF1, SULT1B1, SUMO1, SUMO2, SYN2, SYNJ2BP, TACR3, TAOK3, TAPT1, TARBP2, TBC1D32, TBX3, TCF7L2, TCIM, TEAD3, TEK, TEKT5, TERT, TEX11, TFF1, TGFB1, TGFB3, TGFBR2, TH, THADA, THBS1, TIA1, TICAM1, TIGAR, TKFC, TLR2, TM7SF3, TMEM131L, TMEM229B, TMEM38B, TMIGD3, TMOD2, TMSB4X, TNFAIP3, TNFSF4, TNP1, TNP2, TNRC6C, TOP2A, TP53, TP63, TPM1, TRAF6, TRAPPC12, TREX1, TRH, TRIM31, TRIM37, TRIM44, TRIM71, TRIM9, TRIP13, TRPC1, TRPC4AP, TRPM7, TRPM8, TSC1, TSC2, TSPYL5, TTN, TXNDC8, TYMS, TYRO3, UBA52, UBE2B, UBE2V1, UBR3, UBXN1, UCP2, UFL1, UGT1A10, ULBP3, URM1, USP1, USP47, USP53, VAMP1, VAMP7, VASH1, VASP, VAV1, VAX1, VCAM1, VDR, VEGFA, VEGFC, VLDLR, VWA2, WDFY3, WIPF1, WIZ, WNK2, WNT1, WNT11, WNT3A, WNT4, WNT5A, XCL2, XIAP, XRCC6, YME1L1, YTHDC2, YWHAE, YWHAG, ZAP70, ZBTB20, ZBTB7B, ZC3H12A, ZC3H8, ZDHHC9, ZFP36, ZMYND8, ZNF296, ZNF385A, ZNF609, ZNHIT6, ZPR1
Column: bt-30-1-98-supple2.xlsx-GO_BP-Unnamed_114

Genes (1020): AACS, AANAT, ABCA12, ABCC8, ABCG5, ABL1, ACAD11, ACD, ACE2, ACOT12, ACSL1, ACSL4, ACTG1, ACVR1, ADAMTS13, ADCY3, ADCY7, ADGRB2, ADGRG3, ADIPOR1, ADIRF, ADM, ADORA1, ADORA2B, ADRA2A, ADRB2, AFDN, AFF4, AGAP1, AGO1, AGO4, AGTPBP1, AGTR1, AIF1, AJAP1, AKIRIN2, AKR1C2, AKT1, ALDH2, ALOX15, AMBP, AMHR2, ANAPC16, ANAPC2, ANKRD1, ANKRD17, ANKRD53, ANXA2, APCS, APOB, ARAP1, ARB2A, AREG, ARG2, ARHGAP22, ARHGDIA, ARHGDIB, ARHGEF10L, ARHGEF4, ARTN, ASCL1, ATAD5, ATG16L2, ATP1A1, ATP2A3, ATP5F1B, ATP6AP1, ATP6V1B2, ATP7A, AURKA, AXL, AZIN2, AZU1, B3GAT3, B4GALT3, BAK1, BAX, BBS4, BICDL2, BID, BMP4, BMP5, BMP6, BMPR1B, BMPR2, BPI, BRAF, BRCA2, BRINP1, BRSK1, BST1, BTK, C12orf57, C1QBP, C1RL, C2CD5, C4BPA, CACNG7, CACTIN, CADM4, CALCA, CALM1, CALM3, CALY, CAMK2A, CAMK2D, CAMLG, CAMSAP2, CAMSAP3, CAMTA1, CAPG, CARD10, CARD8, CARMIL2, CASP4, CASQ1, CASR, CAV1, CAV3, CBARP, CCDC13, CCDC62, CCNB1, CCR2, CCT3, CD101, CD109, CD177, CD19, CD22, CD99L2, CDC42EP5, CDC7, CDCA5, CDK12, CDK5R1, CDKL3, CEACAM6, CELF4, CENPT, CENPV, CEP120, CHD3, CHD6, CHD7, CHEK2, CHMP1B, CHRD, CHRND, CLDN1, CLDN4, CLDN5, CMA1, CNEP1R1, CNGA4, CNKSR3, CNOT4, CNOT7, CNR1, CNTF, COL1A1, COL3A1, COMMD1, COPS4, CORO1A, COX5A, CPAMD8, CPSF4, CPT1B, CREB1, CREBRF, CRIP1, CRP, CRY1, CRYAA, CSF1, CSF3R, CSGALNACT2, CSH2, CSNK2A2, CST11, CTNNA1, CTRC, CTSC, CUX2, CXCL10, CXCL17, CXCL2, CXCL8, CXCR1, CYBA, CYP27B1, DAB2, DAB2IP, DACT1, DAND5, DAP3, DAPK1, DAXX, DAZ2, DAZAP1, DCTD, DCX, DDIT3, DDOST, DDR2, DDT, DDX6, DEFA1, DEFB104B, DERPC, DHCR24, DHRS7B, DHX36, DICER1, DISP3, DLG1, DNAAF4, DNAJC8, DNMT3A, DOCK1, DOT1L, DPH3, DPPA3, DRD1, DRD2, DRD3, DRD4, DSG1, DUOXA2, DUSP26, DVL1, DVL3, DYNC1LI1, DYNC1LI2, E2F2, E2F7, EDA2R, EDEM1, EDEM3, EDN1, EEF1D, EEF1E1, EEF2, EFNA1, EFNA3, EFNA5, EFNB3, EGF, EGFR, EGLN3, EIF4G2, EIF6, ELAC1, ELANE, ELF2, ELF3, ELN, EMB, EMD, EMX1, ENG, ENPP1, ENPP4, ENSA, EOMES, EPB41L5, EPC2, EPHA3, EPHA6, EPHA8, EPHB4, EPHX2, ERAP1, ERC2, ERLEC1, ERN2, ERO1A, ESR1, ESR2, ESRP1, ETF1, EXOSC7, EXT2, EZH2, EZR, F2, FANCD2, FANCF, FAS, FBXL4, FBXW7, FCF1, FCGR2B, FCN1, FECH, FES, FFAR4, FGD1, FGF12, FGF16, FGF19, FGF2, FGF8, FHIT, FITM1, FKBP4, FKTN, FLNA, FMR1, FN1, FOXB1, FOXF1, FOXH1, FOXM1, FOXN1, FOXO4, FOXP3, FPR2, FUZ, FXYD6, FZD7, G6PD, GAB3, GABRB1, GAL, GAMT, GAS6, GATA2, GBGT1, GBP6, GCLC, GDNF, GEMIN5, GHRH, GHRL, GHSR, GLI1, GLIPR2, GLUL, GM2A, GNMT, GOLGA2, GOLGA7, GOLGA7B, GOT1, GPAT4, GPC3, GPER1, GPR149, GPR18, GPR3, GPX1, GRB2, GREB1L, GREM1, GRHL1, GRHL3, GRIN1, GRIN2B, GRK1, GRK7, GRM4, GSK3B, GSS, GSTK1, GSTM4, GSTP1, GTF2I, H4C11, H4C12, H4C9, HACD3, HAL, HAS2, HAUS5, HAUS6, HAVCR2, HCK, HDAC2, HDAC4, HECTD2, HECW1, HGSNAT, HIF1A, HIPK3, HLA-E, HMGA1, HMGA2, HMGB2, HMOX1, HNF1B, HNRNPC, HORMAD1, HOXB6, HOXC11, HPGD, HRC, HRK, HSD17B8, HSPA1A, HSPA1L, HTR2A, HTR2C, HTT, HYAL3, HYCC2, ICOS, ID3, IDE, IDH2, IFI27, IFNA10, IFNA5, IFNE, IFNG, IGF1, IGF1R, IGF2, IGFBP5, IGHMBP2, IK, IL10, IL13, IL18, IL1B, IL23R, IL4, IL4R, IL7R, ILK, INPP5F, INSIG1, INSIG2, INTS6, IP6K2, IQSEC2, IRF1, IRF3, ISLR2, ITGA11, ITGA3, ITGA4, ITGB1, ITGB3, ITPK1, ITPR1, IVD, JDP2, JTB, JUP, KASH5, KAT2A, KAT7, KCNB1, KCND1, KCNG2, KCNH3, KCNIP1, KCNJ8, KCNMB1, KCNN2, KCTD11, KCTD13, KDM1A, KDM6B, KIF16B, KIF2A, KIF5A, KIT, KMT2B, KNL1, KRAS, KRTAP10-2, KRTAP20-2, LAMP3, LAPTM4B, LAT, LEF1, LEMD2, LEP, LGALS3, LGMN, LGR4, LHCGR, LHX1, LHX2, LIMA1, LIMD1, LIMK1, LIPA, LIPF, LMAN1, LMAN1L, LMOD3, LMX1A, LOXL2, LPAR1, LRIG1, LRP1, LRRC30, LRRC32, MAGI2, MALRD1, MAOB, MAP2K4, MAP2K5, MAP2K7, MAP3K1, MAP3K3, MAP4K4, MAP6D1, MAPRE2, MARK2, MAS1, MATN2, MATN4, MBIP, MBL2, MBTPS2, MC4R, MCL1, MCOLN2, MDFIC, MDM2, ME1, MEIOC, MEN1, MEPCE, MET, METTL21C, MFHAS1, MFN2, MIF, MKS1, MLF1, MLLT11, MMP16, MMS19, MRPL50, MRPL58, MRPS5, MSH2, MSX2, MT-CO1, MT-CO2, MT1G, MT1M, MTHFD1, MTM1, MTMR2, MTRR, MUC4, MUL1, MUSK, MYBPC2, MYD88, MYH7, MYORG, NABP1, NASP, NCDN, NCK1, NCS1, NDOR1, NDUFC2, NDUFV2, NEFH, NEFL, NEK10, NEK2, NGFR, NIN, NINJ1, NIPAL1, NISCH, NKX3-1, NLK, NLRP1, NLRP3, NME2, NOX5, NPEPPS, NPHS1, NPLOC4, NPPA, NR0B1, NR2F2, NRCAM, NRK, NRN1L, NRP1, NTF3, NTHL1, NTN1, NTSR2, NUP107, NUP153, NUP210, NUP54, NUP85, NUS1, OIP5, OPRD1, OPRM1, OR10G9, OR11H6, OR4D5, OR56A1, OR6Q1, OR8U1, OTOF, OTUB1, OXA1L, OXTR, P2RX5, P2RY11, PABIR1, PACSIN3, PADI2, PADI4, PAK1, PAK2, PANK2, PARD6G, PARG, PARK7, PARP1, PARP11, PAX2, PAX6, PBLD, PC, PCDHA11, PCDHB4, PCNA, PCSK9, PCYT1B, PDGFB, PDGFC, PDHA2, PDK3, PDK4, PDPK1, PDZK1, PECAM1, PELI2, PF4V1, PFKL, PGF, PGLYRP2, PGM1, PGR, PHPT1, PI4KB, PIAS1, PICK1, PIGB, PIGV, PIK3CB, PIK3CG, PIK3IP1, PIK3R1, PINX1, PIP4K2B, PKD2, PKN2, PLA2G2D, PLA2G2F, PLA2G4A, PLA2G4C, PLA2G4E, PLA2G6, PLA2G7, PLA2R1, PLCB1, PLCB3, PLCG1, PLCG2, PLEK2, PLEKHA1, PLK5, PLOD2, PLPP3, PLRG1, PLXNA3, PLXNB3, PM20D1, POGLUT1, POLB, POLE3, POLR2K, POR, PPARD, PPARG, PPARGC1B, PPP1R3D, PPP1R3E, PPP1R8, PPP2R1A, PPP3CA, PPP4R1, PPP4R2, PRC1, PRDM5, PRELID1, PRKAA1, PRKACA, PRKCA, PRKCD, PRKCE, PRKCG, PRKCZ, PRKN, PRL, PRMT1, PRNP, PRPS1, PRTN3, PSMA1, PSMA3, PSMA8, PSMB1, PSMB11, PSMB5, PSMB6, PSMC6, PSMD11, PSMD13, PSMD8, PSME3IP1, PSMF1, PSMG2, PTAFR, PTCD2, PTGS2, PTK2B, PTP4A3, PTPN22, PTPN6, PTPRC, PTPRF, PTTG1IP, PXDN, PYCARD, R3HDML, RAB10, RAB11B, RAB5A, RAB6A, RADX, RALBP1, RAP2B, RARG, RB1, RBBP7, RBFOX1, RBM22, RBPMS, REST, RGS2, RGS4, RHOC, RHOU, RIPK3, RNF111, RNF14, RNF157, ROCK1, ROCK2, ROGDI, ROR1, RORB, ROS1, RPL11, RPL14, RPL29, RPL38, RPS19, RPS26, RPS3, RPS6KA1, RPS6KA5, RRAGA, RRP8, RSF1, RUNX1, S100A14, S100B, SACM1L, SAV1, SCAMP5, SCARB2, SCN10A, SCN1A, SCUBE1, SCUBE3, SCX, SDF2, SDHA, SEH1L, SEMA3G, SEMA4G, SERPINB3, SERPIND1, SERPINE1, SERPING1, SESN2, SESN3, SET, SETD5, SETX, SEZ6L, SF3B1, SFRP5, SGSM3, SH3BP1, SH3BP4, SHH, SHISA6, SHLD2, SHQ1, SHROOM2, SIN3A, SIRT1, SIRT3, SIRT4, SIT1, SLC10A4, SLC10A6, SLC12A6, SLC15A4, SLC22A6, SLC25A23, SLC25A29, SLC25A32, SLC26A3, SLC30A1, SLC30A4, SLC34A3, SLC35G1, SLC36A2, SLC36A3, SLC39A6, SLC4A2, SLC5A2, SLC5A5, SLC7A11, SLC8A1, SLC9A1, SLC9A5, SLIT1, SLIT2, SLITRK3, SMAD1, SMAD3, SMAD5, SMARCB1, SMARCD3, SMG1, SMPD3, SMPX, SMS, SNAP47, SNRPF, SNW1, SOCS4, SOD1, SOS1, SOX10, SOX18, SOX4, SOX8, SOX9, SP2, SPEF1, SPI1, SPICE1, SPINK6, SPINT1, SPX, SRF, ST8SIA6, STAP1, STARD9, STING1, STK11, STX18, STX1B, STX5, STXBP1, SULF1, SULT1B1, SUMO1, SUN5, SVIL, SYCE1, SYK, SYMPK, SYP, TAB3, TAC1, TAPT1, TARBP2, TBC1D14, TBCK, TCP11, TDRD5, TERB1, TET1, TFF2, TGFB1, TGFBR3, TGFBRAP1, THBS1, THEM5, THOC2, THOC6, TIAM1, TIAM2, TIFAB, TLK2, TLR3, TLX3, TM7SF3, TMED5, TMEM230, TMEM86A, TMIGD2, TMPRSS6, TNF, TNFRSF13C, TNFRSF1A, TNFSF11, TNP2, TNPO3, TOMM5, TOP2B, TOPAZ1, TOR1A, TP53BP1, TPM2, TRA2B, TRAF3, TRAK2, TRARG1, TREX1, TRMT1L, TRPC4, TRPM2, TRPV1, TSHZ3, TSPO, TTBK1, TUBB, TUBB8, TUBGCP5, TULP3, TUSC2, TUT1, TWF2, TWIST1, TXNRD3, TYROBP, U2AF1, UBB, UBQLN4, UBR5, UCN, UGT1A8, USP14, USP17L2, USP33, USP39, VAMP7, VASP, VAV2, VCAM1, VCL, VEGFA, VIL1, VMA12, VPS33A, VPS37B, VPS54, VSIR, VTCN1, VWF, WDR1, WDR19, WDR45, WFIKKN2, WHAMM, WIF1, WIPF2, WIPI1, WNT1, WNT11, WNT3A, WNT4, WNT5A, WNT6, WNT7A, WNT9B, WRN, WTIP, XBP1, YTHDF2, YWHAE, YWHAH, ZBTB16, ZBTB7B, ZDHHC22, ZFAND2B, ZFP36L1, ZFPM1, ZNF609, ZNF639, ZNF655, ZP3
Column: bt-30-1-98-supple2.xlsx-GO_BP-Unnamed_115

Genes (1024): A2M, ABCA6, ABCB11, ABCC8, ABCG8, ABRAXAS1, ACACA, ACD, ACE, ACER2, ACHE, ACOT7, ACTB, ACTN2, ACVR1, ACVR1B, ACVRL1, ADAMTS1, ADAMTS5, ADAMTS9, ADAMTSL4, ADCY3, ADCY6, ADD1, ADGRB3, ADGRF1, ADGRG3, ADH1A, ADIRF, ADNP, ADORA2B, ADRA1A, ADSS1, AFG2A, AGAP3, AGO1, AGT, AGTR2, AHNAK, AK3, AKIRIN1, AKT2, ALAS2, ALDH1A1, ALDH1B1, ALDOA, ALG10B, ALPK3, AMACR, AMN, ANAPC2, ANGPT1, ANGPTL3, ANK2, ANXA1, AP1B1, AP2M1, APAF1, APLNR, APOBEC3B, APOC1, APOE, APOH, APP, APPL1, AQP3, AQP5, AR, ARHGAP33, ARHGDIB, ARHGDIG, ARHGEF2, ARHGEF3, ARHGEF5, ARID4A, ASPH, ASZ1, ATG13, ATM, ATP5F1B, ATP5IF1, ATP5PF, ATP6V0C, ATP6V1A, ATP6V1F, ATP7A, ATP8B4, AUTS2, AXL, AZU1, B2M, B3GAT2, B4GALT2, B4GALT3, BACE1, BAG1, BAG5, BAG6, BAIAP2L2, BAK1, BAX, BBS2, BCHE, BCL9L, BIK, BIN3, BMP6, BMP7, BMP8A, BMPER, BNIP3, BRAF, BRCA1, BRD2, BTC, BTK, BUB1, BUD23, C3, C4BPB, CA3, CACNA1C, CACNB2, CALR, CAMKMT, CAPZA1, CARD10, CARMIL1, CARTPT, CASP3, CASP5, CASP9, CAT, CATSPER3, CATSPERD, CAV2, CCAR2, CCDC13, CCL19, CCND1, CCNI, CCR1, CCR5, CCR7, CD22, CD244, CD36, CD47, CD55, CD9, CDC14B, CDC45, CDC73, CDK1, CDK5RAP3, CELSR1, CELSR3, CENPS, CEP126, CEP192, CEP250, CERS2, CETN1, CFLAR, CHCHD10, CHD7, CHKA, CHL1, CHMP2A, CHMP3, CHN2, CHRM1, CHRM3, CHRNA2, CHRNA3, CHRNA4, CHRNE, CHUK, CIDEA, CLASP1, CLCF1, CLDN20, CLEC4E, CLIP1, CLIP3, CLN8, CNKSR3, CNOT1, CNOT6L, CNP, CNR1, CNTF, CNTN1, COL3A1, COL4A1, CORO1A, CPLANE1, CPSF1, CPSF2, CPT2, CRABP1, CRHBP, CRK, CRKL, CRTC1, CRYAB, CSF1R, CSH1, CSHL1, CST3, CTNNA2, CTSH, CTSV, CUX1, CXCL12, CXCL3, CXCL9, CXCR2, CYB5A, CYBB, CYLC1, CYP1A1, CYP4V2, DACH1, DAXX, DCN, DCTN4, DDAH1, DDOST, DDX3X, DEFA4, DGAT2, DGKZ, DHFR, DHRS4, DHX36, DHX9, DIMT1, DKK1, DLL4, DMD, DMTN, DNAH2, DNAI1, DNAJB12, DNAJC5, DNMT3B, DOCK11, DOK1, DOK7, DPY30, DRAXIN, DRD2, DRD3, DRD4, DSG2, DUSP1, DUSP14, DUSP21, DVL1, DYNC1LI1, DYRK1A, DYSF, E2F1, ECD, EDN3, EEF1A2, EEF1G, EEF2K, EFNA1, EFNA4, EFNA5, EFNB2, EGFR, EGR1, EHD3, EIF2AK4, EIF4E, EIF4G1, EIF5, EIF6, ELANE, ELAPOR1, ELF4, ELOF1, EMILIN1, EMP2, EMX2, EOMES, EP300, EPHA1, EPHA5, EPHA7, EPHB1, EPM2AIP1, EPO, EPRS1, EPS8L3, EPX, ERBB2, ERN1, ESCO2, ESPL1, ESRRA, ETS1, EYA1, F2R, FAM107A, FAM162A, FAM20C, FANCG, FAP, FBF1, FBLN1, FBXO22, FBXO33, FBXO4, FBXW11, FCER1G, FCGR3A, FCN2, FGA, FGD4, FGF10, FGF13, FGF18, FGF21, FGF4, FGF9, FGFBP1, FHOD3, FLCN, FLNA, FOXB1, FOXF1, FOXM1, FOXO1, FOXO4, FOXP1, FOXP2, FTO, FXN, FXYD5, FYB2, FYN, FZD1, FZD10, FZD5, GABRE, GADD45G, GATA3, GATA4, GCLC, GCN1, GCNT1, GDF9, GHRHR, GIP, GJD4, GLI2, GLI3, GNAO1, GPER1, GPHRA, GPLD1, GPM6B, GPR20, GPR4, GPR88, GPRC5B, GPRC6A, GPS1, GRB2, GRIN2A, GSC, GSDMD, GSK3B, GSN, GSTO1, GSTP1, GUCA1A, H2BC21, H3C14, H4C11, H4C3, HAUS1, HCLS1, HDAC1, HDAC2, HDC, HEATR1, HECW2, HERPUD1, HES1, HEYL, HIF1A, HIPK2, HLA-DRA, HMGA2, HMGN1, HNRNPC, HNRNPD, HOXB7, HOXD3, HPS1, HPX, HSD17B12, HSP90AB1, HSPA1B, HSPA5, HTR2B, ID2, ID4, IDO1, IFI16, IFNA13, IFNA6, IFT172, IGBP1, IGF1R, IGF2, IGFBP5, IGL, IL10, IL13, IL19, IL1B, IL2, IL31RA, IL6, ILF3, IMPACT, IMPDH2, INCENP, INPP5E, INPP5F, INPP5K, INSIG2, INSL3, INSM1, INTS3, IPO5, IPO9, IRF2, IRF4, ITCH, ITGA5, ITPKA, ITPKB, ITSN1, IWS1, IYD, JAK2, JSRP1, JUN, JUP, KCNC2, KCND2, KCNE2, KCNE4, KCNE5, KCNJ11, KCNN3, KDM4C, KDR, KIF11, KIF18A, KIF3C, KIF5C, KLHL3, KLHL40, KLK11, KLK5, KLRK1, KRTAP10-5, KRTAP21-1, L3MBTL1, LAG3, LEF1, LIF, LIPC, LMO1, LMOD2, LOXL3, LPAR1, LPIN1, LRP1, LRP5, LRP6, LRRK2, LTF, LYPD1, LYST, MAL, MALT1, MAML1, MANBA, MANF, MAP2K1, MAP2K6, MAP3K3, MAP3K4, MAP3K5, MAPK1, MAPK10, MAPK14, MAPK3, MAPKBP1, MAPT, MARVELD3, MAX, MCEE, MCF2, MCF2L2, MCL1, MDFI, MDK, ME2, MEA1, MECP2, MED1, MEF2C, MEGF8, MEIOC, METTL2A, METTL3, MIEF2, MINK1, MIS18A, MLYCD, MMP12, MMP14, MMRN1, MMUT, MORC1, MPC1, MRGBP, MRM3, MRPL16, MRPL41, MRPL44, MRPL57, MRPS7, MSRB1, MSTN, MT-CO2, MT-CYB, MT1H, MT1X, MTCL2, MTHFD1L, MTHFR, MTOR, MTREX, MTUS1, MUC17, MYBPC3, MYD88, MYF5, MYH10, MYH9, NAA20, NALCN, NALF1, NAPB, NBN, NBR1, NCK2, NCKAP1L, NCKAP5, NCOA4, NCS1, NDC1, NDE1, NDP, NDRG4, NDUFA13, NDUFS1, NDUFV3, NEDD4, NEK2, NELFCD, NELL1, NETO1, NFASC, NFATC4, NFKB1, NFYC, NHEJ1, NHERF1, NHLRC1, NIPAL1, NKAIN2, NKAP, NKX2-1, NKX2-5, NKX3-1, NLGN1, NODAL, NOTCH1, NOTCH2, NPHP3, NPPC, NPRL3, NPTXR, NR2E1, NRCAM, NRG3, NRP2, NT5C2, NTN1, NTN4, NTRK2, NTRK3, NUCKS1, NUDCD3, NUMA1, NUP107, NUP160, NUP214, NUP85, NXNL1, OCRL, OGN, OMD, ONECUT1, OPA1, OPRK1, OR10S1, OR4C16, OR6Q1, OR9I1, OSCAR, OTX1, P2RX1, P2RX7, P2RY1, PANK3, PAQR3, PARD6B, PAX6, PAX7, PCBP4, PCDHA10, PCDHB3, PCID2, PCK1, PCNA, PCSK9, PDCL, PDE8B, PDGFA, PDGFRB, PDHB, PDK4, PDS5A, PEAR1, PEBP1, PELI1, PFKFB2, PFKM, PGAM2, PGF, PGLYRP3, PGM2, PHF19, PHKA1, PHOSPHO1, PIDD1, PIK3CD, PIK3R1, PIM2, PIN1, PINX1, PIP4K2A, PITPNM1, PITX2, PJA2, PKD1, PKD1L3, PKIB, PLA2G10, PLA2G5, PLCB4, PLCG1, PLN, PLOD3, PLPP1, PLXNB3, PML, POLR2L, PPL, PPP1R13B, PPP1R3B, PPP2CA, PPP3CB, PRDX3, PRELID1, PRELID2, PRELP, PRICKLE1, PRKCD, PRKCE, PRKCH, PRKD2, PRKDC, PRKN, PRLR, PRPF19, PRRX1, PSEN1, PSMA4, PSMA8, PSMB2, PSMB6, PSMB7, PSMC1, PSMD1, PSMD12, PSMD6, PSMD9, PSME1, PSME4, PTCD2, PTGS2, PTK2B, PTN, PTPN13, PTPN2, PTPN22, PUF60, PYCARD, PYCR2, QTRT1, RAB20, RAB25, RAB34, RAB3GAP1, RAB5A, RAB7A, RAB8A, RABGAP1, RAC1, RALB, RAPSN, RASA1, RASA3, RASIP1, RB1, RBCK1, RBM24, RBM27, RC3H1, RC3H2, RCC1L, RELA, RETREG3, RFX3, RGN, RHOA, RHOQ, RIPK3, RIPPLY2, RNF20, RNF207, RNF8, ROBO1, ROCK1, ROMO1, ROR2, RORC, RPL12, RPL23, RPL26, RPL31, RPL39, RPL5, RPS27, RPS3A, RPS6KA3, RPS6KB1, RRAD, RRM2B, RRP1B, RSAD2, RTF1, RTN4, RTP1, RUNX3, RXRA, S100A4, S1PR3, SAMHD1, SATB2, SCARA3, SCGB1A1, SCN1A, SCPEP1, SCX, SDHC, SEH1L, SELENOK, SERPINB1, SERPINB9, SERPINF1, SESN3, SFRP1, SFRP4, SHANK2, SHKBP1, SHLD1, SHLD3, SHTN1, SIDT1, SIGIRR, SIGLEC11, SIRPA, SIRT1, SIX5, SLAMF8, SLBP, SLC12A1, SLC17A5, SLC17A7, SLC23A2, SLC26A6, SLC26A8, SLC29A1, SLC34A1, SLC35B2, SLC39A10, SLC39A7, SLC45A3, SLC5A3, SLC6A1, SLC7A5, SLC8A2, SLF2, SLIT3, SLTM, SMAD2, SMAD3, SMAD4, SMAD5, SMARCA4, SMARCC1, SMARCD3, SMARCE1, SMC3, SMPD3, SMPD4, SNAI2, SNAPIN, SNCA, SNRPG, SNW1, SNX5, SNX9, SOCS4, SOCS5, SOHLH1, SORBS2, SOX11, SOX17, SOX4, SP100, SP3, SP6, SPINK13, SPIRE1, SPIRE2, SPOCK1, SPP1, SPRED2, SPTBN2, SQSTM1, SRC, SRD5A1, SRPX2, SSC5D, SSTR5, ST8SIA2, ST8SIA6, STAP1, STAR, STAT1, STING1, STK4, STMN1, STOX1, STX19, STX8, STXBP5L, STYX, SUN3, SUSD4, SWAP70, SYAP1, SYK, SYNRG, SYT1, SYT17, TAF10, TAOK3, TBC1D21, TBCD, TBX21, TBXA2R, TCAF2, TDRD5, TERF1, TERF2IP, TFF3, TFRC, TGFB2, THBS1, TIAM1, TICAM1, TIMELESS, TIRAP, TLR2, TLR4, TMC8, TMED3, TMED7, TMEM131L, TMEM150B, TMF1, TMTC3, TNF, TNFRSF12A, TNFRSF1B, TNFRSF21, TNFRSF4, TNFSF10, TNFSF11, TNFSF14, TNFSF4, TNKS, TNMD, TNNT2, TNR, TP53, TPM3, TRAF6, TRAPPC10, TRAT1, TREM2, TRIB3, TRIM15, TRIM25, TRIM40, TRIM63, TRMT1, TRPC3, TRPC7, TRPM4, TRPM8, TRPV1, TSG101, TSPO, TSPY1, TSPYL2, TTBK2, TTC8, TUBGCP5, TWF2, TWIST1, TWSG1, TXLNA, TXN, TYMP, UBC, UBE2B, UBE2J1, UBQLN1, UBXN2A, UCHL5, UCN, UGT1A7, ULBP2, UNC13D, USH1G, VAMP1, VCPIP1, VEGFA, VPS25, VPS50, VPS72, VSIG4, VSNL1, VSX1, VTCN1, VTI1A, WAPL, WAS, WDPCP, WDR19, WDR36, WDR70, WDR82, WFDC12, WNT11, WNT2, WNT3A, WNT4, WNT6, WNT7B, WNT9A, XCR1, XPA, XPC, XPO5, XRCC1, YWHAH, YWHAZ, ZBTB7A, ZBTB7B, ZC4H2, ZCCHC3, ZFP36L1, ZNF365, ZNF385A, ZNRF4
Column: bt-30-1-98-supple2.xlsx-GO_BP-Unnamed_116

Genes (1007): A2M, AAAS, AAMP, ABCA5, ABCB4, ABCC3, ABCD3, ABCG1, ABHD1, ABL1, ABL2, ACACB, ACAP3, ACAT1, ACE2, ACHE, ACOD1, ACTB, ACTN3, ACVR1, ACVR2A, ADAM17, ADAMTS16, ADCY6, ADCYAP1, ADCYAP1R1, ADGRD1, ADHFE1, ADIPOQ, ADORA1, ADORA2A, ADRA1B, ADRM1, AGFG1, AGO2, AGT, AHI1, AKAP13, AKR1C3, ALDH1A1, ALDH1A3, ALKBH3, ALKBH5, AMACR, AMER3, AMH, ANG, ANGPTL8, ANK1, ANKLE2, ANXA1, ANXA2, AP2B1, AP2S1, APOA1, APOBEC3D, APOOL, AQP1, AREG, ARFGEF3, ARHGAP28, ARHGAP6, ARHGAP8, ARHGEF15, ARHGEF2, ARHGEF5, ARL3, ARL6, ARNT, ARPC5L, ARRB2, ASIC3, ASNSD1, ATAD5, ATAT1, ATF6B, ATG9A, ATM, ATP13A2, ATP2B1, ATP5F1C, ATP5MC2, ATP5PO, ATP6V0E2, ATP6V1C1, ATP7A, ATP8B1, ATP8B3, ATRX, AURKA, AURKAIP1, AVP, AXIN1, AXL, B2M, B3GALT4, B4GALNT2, B4GALT6, BAAT, BAX, BBS4, BCL2, BDNF, BMAL1, BMERB1, BMP10, BMP5, BMPR1A, BMPR2, BRCA1, BRCA2, BRK1, BTG2, BTK, BUB1B, C18orf54, C1QBP, C1QC, C5, C5AR1, CACNA1D, CACNA2D1, CALM1, CALM3, CAMK2D, CAPRIN1, CARD14, CARNMT1, CASP1, CASP6, CASP9, CASQ2, CAV1, CBFB, CBL, CCK, CCL21, CCL3L3, CCL5, CCN2, CCND1, CCNY, CCR7, CD109, CD160, CD200R1L, CD244, CD274, CD300A, CD47, CD74, CDC25A, CDKL5, CELSR2, CENPS, CENPX, CEP120, CEP295, CETN2, CFD, CHAF1B, CHD7, CHEK2, CHIA, CHMP3, CHRM1, CHRM2, CHRNA10, CHRNA3, CHRNA4, CHRNB2, CHST12, CHST13, CHUK, CITED1, CKAP2, CKS1B, CLASP2, CLDN11, CLEC4E, CNMD, CNOT6, CNR1, CNTN1, COCH, COL4A3, COL5A2, COPS5, CORO1B, CPB2, CPSF4, CPSF7, CREBL2, CREBRF, CRIPTO, CRK, CRKL, CRY2, CRYAB, CSF1, CSF3, CSH2, CSNK2B, CTBP2, CTDSPL2, CTHRC1, CTNNB1, CTNS, CTTN, CUL2, CX3CR1, CXCL10, CXCL12, CYB5A, CYLC2, CYLD, CYP39A1, CYP4F2, CYTL1, DACT3, DAP, DBN1, DCLK2, DCTPP1, DCUN1D3, DDHD2, DDIAS, DDR2, DDX47, DEDD2, DEFA1, DENND1B, DGKE, DHODH, DHPS, DHX34, DIPK2A, DKK1, DKK3, DMBX1, DNAAF11, DOCK2, DOCK7, DOT1L, DPYSL2, DR1, DRD3, DRD4, DSG3, DUS3L, DUSP14, DUSP19, DUSP2, DUSP5, DYNLL1, DYRK1A, DYSF, DZIP1, E2F8, ECM1, EDAR, EDEM1, EDF1, EDN1, EEF2, EEF2K, EFNA5, EFNB2, EFNB3, EFR3B, EGF, EGFR, EIF2AK4, EIF4EBP1, EIF4G2, EIF5A, EIPR1, ELAVL2, ELP4, EN1, ENG, ENPEP, EPAS1, EPHA2, EPHB2, EPHX2, EPN1, EPS8, ERAP1, ERCC1, EREG, ERI3, ERP29, ESCO1, ESR1, ESRRB, ETF1, ETFA, EVL, EXOSC2, EXPH5, EYA2, F2, F2RL1, FAM107A, FAM3B, FAS, FASN, FASTKD3, FBLL1, FBXL12, FBXW11, FBXW8, FCER1G, FCER2, FCN1, FEZF1, FGB, FGD2, FGF10, FGF2, FGF8, FGFR2, FGGY, FHL2, FIG4, FIGNL1, FLCN, FNIP1, FNTA, FOLR1, FOS, FOXB1, FOXC1, FOXF1, FOXF2, FOXG1, FOXN3, FOXO4, FXYD4, FYTTD1, FZD1, FZD3, FZD5, FZD7, FZD9, GADD45G, GAL3ST3, GAMT, GAPDH, GATA1, GATA3, GATA6, GCLM, GCN1, GCNT2, GCSAML, GDI1, GDPD2, GFI1, GHRL, GJB2, GLI2, GLI3, GLIPR2, GLS2, GNAT1, GNB3, GOSR1, GOT2, GPD1L, GPER1, GPR17, GPR18, GPR68, GPS2, GPX1, GRB10, GREM2, GRHL2, GRIN2B, GRM5, GSG1L, GSK3B, GSTP1, GSX2, H1-0, H3-4, H3C1, H4C3, H4C8, HACD3, HAMP, HARS2, HAS1, HAS2, HDAC1, HDAC2, HES5, HGD, HIF1A, HLCS, HLX, HMGB4, HMGCR, HMOX1, HNF1A, HNRNPD, HNRNPU, HOMER1, HOXA7, HOXB8, HOXD4, HPCA, HRAS, HSPB1, HSPD1, HTR2C, HTRA2, HTT, IBTK, ICE1, IDI1, IFI27, IFNA1, IFNA14, IFNA7, IFNK, IFT54, IGF1, IGF2, IGFBP2, IGFBP3, IKBKB, IL10, IL15, IL1B, IL1R2, IL20RB, IL23A, IL2RA, IL4, IL6R, IMPG2, INCA1, ING4, INHBA, INO80, INPP5K, INS, INSIG1, INSIG2, IQSEC2, IRF3, IRF7, IRGM, IRS2, ISG20, ITGA2, ITGB3, ITPKA, ITPKB, ITSN1, JAK3, JUP, KANK1, KANK2, KCNB1, KCND3, KCNE4, KCNG2, KCNJ11, KCNJ12, KCNN4, KCTD7, KDM4D, KDM6A, KDR, KIF14, KIF18B, KIF2C, KIF5A, KIFC1, KIFC3, KITLG, KLB, KLF5, KLK7, KLK8, KMT2B, KPNA1, KPNA6, KRI1, KRTAP10-8, KRTAP21-2, LAGE3, LBP, LCE2B, LDOC1, LEP, LFNG, LIPE, LOXL3, LPAR4, LPXN, LRCH1, LRFN1, LRGUK, LRP1, LRP6, LRP8, LRRC26, LRRC38, LRTOMT, LSM14A, LST1, LYN, LYZL6, MAF, MAFB, MAP3K4, MAP3K5, MAPK1, MAPK14, MAPK15, MAPK8IP2, MAS1, MAT2B, MB, MBTPS2, MCEMP1, MCM8, MCMDC2, MCTP1, MDFIC, MDM2, MECP2, MEF2C, MEGF10, MEIS1, METTL16, METTL25B, MFN2, MGLL, MID2, MIEF1, MIF, MIXL1, MKKS, MOAP1, MPP1, MRC1, MRNIP, MRPL40, MSX1, MT-CO3, MT1M, MT2A, MT3, MTDH, MTMR4, MTRR, MVB12A, MVD, MYH11, MYH6, MYH9, MYO18B, MYO1C, MYOC, MYSM1, NADK, NALCN, NAT10, NCK2, NCKAP1L, NCOA1, NCR3, NDUFS2, NENF, NES, NEUROD1, NEUROD2, NEXMIF, NF1, NFAM1, NFATC2, NFATC4, NFE2L1, NFKBIA, NFKBID, NFKBIZ, NFYA, NGF, NHLRC3, NKTR, NKX2-1, NLGN1, NLGN4Y, NLRP2, NLRP3, NME9, NMNAT1, NOC2L, NODAL, NOG, NPAS2, NPM1, NPY2R, NR0B1, NR2E1, NRP1, NRTN, NSMCE2, NT5C3B, NTAN1, NUAK1, NUDT13, NUMBL, NUP133, NUP35, NUP85, OGG1, OGT, ONECUT2, OPA1, OPRK1, OPRL1, OR2AP1, OR4C11, OR6T1, OR9I1, OR9Q1, OSBPL8, OSM, OTX2, P2RX2, P2RY6, PAFAH1B1, PAK1, PAM, PAM16, PAQR7, PARD6A, PARK7, PARP16, PASK, PAX2, PCBD1, PCDHA8, PCDHB2, PCK1, PCK2, PCOLCE2, PCYOX1L, PDCD1, PDE5A, PDGFB, PDGFD, PDK2, PDZD7, PEAK1, PEX19, PFKL, PGK1, PGLYRP4, PHACTR4, PHB2, PHF10, PHKA2, PHLDB1, PIGR, PIGV, PIK3CD, PIK3CG, PIK3R2, PKD2, PKDCC, PKP3, PLA2G4D, PLA2G6, PLAAT1, PLCB2, PLCB3, PLCD1, PLCG2, PLD6, PLIN2, PLK5, PLN, PLXND1, PML, POFUT1, POLD1, POLE3, POLQ, POLR2D, POLRMT, PPARA, PPARG, PPCS, PPM1F, PPP1CA, PPP1R10, PPP1R27, PPP1R9A, PPP2CB, PPP3CC, PRELID1, PREPL, PREX1, PRICKLE1, PRKAA1, PRKAR1A, PRKCA, PRKCD, PRKCI, PRKCQ, PRKN, PRLR, PRNP, PROC, PROX1, PRXL2C, PSAT1, PSEN1, PSMA5, PSMB11, PSMB3, PSMB4, PSMB7, PSMB8, PSMC2, PSMD11, PSMD13, PSMD2, PSME2, PTEN, PTGS2, PTPN11, PTPN6, PTPRJ, PURA, PYGO2, RAB1B, RAB23, RAB3B, RAB8A, RAC1, RAC2, RAD21, RAN, RANGRF, RBBP5, RBM46, RBPJ, RDH12, RDX, REST, RFLNA, RGL2, RGS2, RHBDD1, RHEB, RHNO1, RHOJ, RHOU, RIF1, RIPK2, RIPPLY2, RNASEL, RNF128, RNF14, RNF144B, RNF168, RNF212, RNF8, RNFT1, RNPS1, ROR2, RORA, RPL11, RPL13, RPL32, RPL41, RPS27A, RPS3, RPS4X, RPS7, RTN4, RTP5, RUFY3, RUFY4, RXFP1, RXRA, RYBP, RYK, RYR2, S100A12, S100A9, S1PR2, S1PR3, SAA1, SAG, SCAF8, SDHD, SDR16C5, SEC13, SECISBP2, SELENOK, SEMA4G, SEMA5B, SERGEF, SERP2, SERPINA12, SERPINB9, SESN2, SETD7, SETX, SEZ6, SFRP1, SFXN1, SGCB, SGSM3, SH3GLB1, SH3RF2, SHANK3, SHC1, SHH, SHISA6, SHLD2, SHQ1, SIGIRR, SIRT2, SIRT3, SIRT5, SIT1, SKIC8, SLAMF8, SLC12A2, SLC22A9, SLC23A1, SLC24A4, SLC25A39, SLC26A6, SLC35D3, SLC36A1, SLC38A1, SLC38A9, SLC39A5, SLC41A1, SLC51B, SLC5A4, SLC6A1, SLC6A3, SLC7A13, SLC8A1, SMAD3, SMAD5, SMAD6, SMAD7, SMARCC2, SMARCD3, SMC1A, SMG6, SMO, SMURF1, SNAI1, SNAI2, SNCA, SNRNP200, SNX18, SNX33, SOAT1, SOCS5, SOD1, SOX18, SOX8, SOX9, SP100, SPG11, SPI1, SPINT1, SPP1, SPTSSB, SRC, SREBF1, SRI, SRM, SRPK3, SRRM2, ST14, STAC2, STAC3, STAMBP, STAP1, STAR, STAT3, STAT5B, STEAP4, STOM, STOML2, STRAP, STRBP, SULF1, SULF2, SYF2, SYN1, SYT4, TAB2, TAC1, TAF1, TAF1L, TAF9B, TAL1, TARDBP, TATDN2, TAX1BP3, TBC1D10A, TBL1X, TBX2, TBX20, TBX3, TCAP, TERF2, TGFB1, TGM2, THADA, THBS1, THOC2, THOC7, THUMPD1, TKTL1, TLR4, TMEM41B, TNC, TNF, TNFAIP3, TNFRSF14, TNFRSF1A, TNFRSF21, TNP1, TOP2B, TOPBP1, TP53BP1, TP63, TPM4, TPR, TRAF1, TRAM2, TRAPPC12, TREM2, TRIM25, TRIM32, TRIM71, TRPC1, TRPC6, TRPV1, TRPV2, TSPYL1, TSPYL2, TTC9, TXLNA, TYROBP, UBE2D1, UBE2N, UBE2U, UBQLN1, UBR5, UBXN6, UCN, UGT1A6, UHMK1, ULBP1, ULK2, UNG, USP18, USP25, USP46, USP51, VAMP2, VAPB, VCPIP1, VEGFB, VPS33A, VTI1A, WDFY1, WDR70, WIPF2, WNT10A, WNT11, WNT16, WNT3, WNT3A, WNT5A, WNT7B, WNT9B, WRAP53, WT1, XK, XPC, XRCC3, YTHDF3, ZFP36L1, ZFP36L2, ZFYVE27, ZMYND8
Column: bt-30-1-98-supple2.xlsx-GO_BP-Unnamed_117

Paper: PMC8724844 (part 54 of 138)
